Paper: PMC12000514
Gene lists read by software from the paper's tables and supplementary files (Rummagene). Names were converted to human gene symbols, whatever the organism studied; row order is not kept.

Column: 41598_2025_Article_86433.nxml-Table_2-Gene
Genes (14): ACOX2, ACOX3, ACSL1, ADIPOQ, APOA1, CD36, CPT1A, CPT2, FABP4, FABP5, LPL, NPPC, PDPK1, PPARA
